Paper: PMC3260108
Source: Rummagene, which extracts columns of genes from supplementary tables. Genes are given as human symbols even where the study used another organism, and not in the table's order.

Column: 1471-2474-12-273.nxml--Unnamed_0
Caption: Median and confidence intervals for synovial fluid concentrations are presented in Table **2**  Synovial fluid biomarker concentrations (pg/μg of total protein) of osteoarthritic knees with and without effusionBiomarkerIL-1βIL-10IL-13TIMP-1TIMP-2MMP-3OPGVEGF
Genes (6): IL10, IL13, MMP3, TIMP1, TNFRSF11B, VEGFA
